Paper: PMC9581371
Source: Rummagene, which extracts columns of genes from supplementary tables. Genes are given as human symbols even where the study used another organism, and not in the table's order.

Column: pone.0276376.s004.docx-0-Gene; pone.0276376.s003.docx-0-Gene
Caption: Coding regions of melanogenesis genes were amplified and sequenced using primers given in **S3 Table**  Primers to amplify and sequence coding regions of melanogenesis genes.(DOCX)  Click here for additional data file
Genes (7): DCT OCA2 SLC24A5 SLC45A2 SLC7A11 TYR TYRP1
